Gene lists read by software from the paper's tables and supplementary files (Rummagene). Names were converted to human gene symbols, whatever the organism studied; row order is not kept.

Genes (22): ATM, ATRX, BLM, CBX3, DAXX, DKC1, GAR1, MEN1, NHP2, NME1, NOP10, PARP1, POT1, RAD50, RAD51D, RECQL5, RTEL1, TERF1, TNKS, TP53, TPP1, WRAP53
Column: oncotarget-08-25442.nxml--GeneName
Caption: In the **2**  The expression and methylation level of 4 genes in 113 patients and the TCGA databaseTumorRAD50RTELTERCTRF1

Genes (23): ATRX, BLM, CBX3, DAXX, DKC1, GAR1, HMBOX1, MEN1, NHP2, NME1, NOP10, PARP1, POT1, RAD50, RAD51D, RECQL5, RTEL1, STN1, TERF1, TNKS, TP53, TPP1, WRAP53
Column: oncotarget-08-25442-s004.docx-0-Gene; oncotarget-08-25442-s002.docx-0-Gene; oncotarget-08-25442-s005.docx-0-Gene; oncotarget-08-25442-s006.docx-0-Gene

Genes (23): ATRX, BLM, CBX3, DAXX, DKC1, GAPDH, GAR1, HMBOX1, MEN1, NHP2, NME1, NOP10, PARP1, POT1, RAD50, RAD51D, RECQL5, RTEL1, TERF1, TNKS, TP53, TPP1, WRAP53
Column: oncotarget-08-25442-s003.docx-0-Gene_name

Paper: PMC5421942
